Paper: PMC7056550
Gene lists read by software from the paper's tables and supplementary files (Rummagene). Names were converted to human gene symbols, whatever the organism studied; row order is not kept.

Column: v1.xml-Table_1-Gene
Genes (34): CNTN2, MEIS2, DKK1, DLK1, PAX6, CXCL5, ZNF503, MT1F, NANOG, SP5, LMX1A, LCK, DACH1, LIX1, CFAP95, MT2A, MYO3B, NR2F2, SOX1, LRP2, CDC50B, IGFBP5, LEFTY1, MT1E, WLS, CHGA, POU3F2, MT1G, ILDR2, NPFFR2, NTS, MT1H, PRTG, SCUBE2
